Paper: PMC5779885
Source: Rummagene, which extracts columns of genes from supplementary tables. Genes are given as human symbols even where the study used another organism, and not in the table's order.

Column: mmr-16-06-8029.nxml--GeneSymbol
Caption: of 255 circRNAs were significantly upregulated and 329 were downregulated among the RA samples (**Table II**)  Comparison of RA vs. controls in PBMCsPNKPAGAP1MRPS5RBM23PRDM5PDE7BUBE2D2HECW2MAT2BHSDL2PRKCBLARP7EXOC4PIKFYVEPAN3WASF2UBP1TTC27GNG4
Genes (19): AGAP1 EXOC4 GNG4 HECW2 HSDL2 LARP7 MAT2B MRPS5 PAN3 PDE7B PIKFYVE PNKP PRDM5 PRKCB RBM23 TTC27 UBE2D2 UBP1 WASF2
